Paper: PMC11948484
Source: Rummagene, which extracts columns of genes from supplementary tables. Genes are given as human symbols even where the study used another organism, and not in the table's order.

Column: es4c12049_si_001.pdf-14-Ribonucleotide; es4c12049_si_001.pdf-15-Ribonucleotide; es4c12049_si_001.pdf-16-Ribonucleotide; es4c12049_si_001.pdf-33-Ribonucleotide
Genes (5): ATP8A2, MATN1, MTG1, NT5C2, SLC25A1
